Paper: PMC11647707
Source: Rummagene, which extracts columns of genes from supplementary tables. Genes are given as human symbols even where the study used another organism, and not in the table's order.

Column: JHA2-5-1201.nxml-TABLE_2-Variable
Genes (19): S100B, TMC7, MOG, NLGN2, DST, ERBB3, PMP22, GRM3, GJA1, MAL, MAPT, SLC6A1, PLXNB3, SOX10, PLEKHB1, GJB1, TUBB4A, MYRF, MAG

Column: JHA2-5-1201-s011.pdf-0-Official_Symbol
Genes (118): BCL10, ASH2L, ARHGAP24, AKT2, APEX1, BOK, BRD2, ATM, ATG14, CCR5, ANXA1, APOE, CAMK4, BAK1, ADRA2A, BMI1, ATR, C1QC, BECN1, CASP9, CD36, CD244, BIRC2, C5AR1, CD47, BAG4, BCL2L1, BBC3, BLNK, CCL2, AGO4, CD3G, C3AR1, CD109, BAG3, AKT1, CD14, CCNI, ATP6V1A, ARID1A, CD209, ATF3, BCL2, AK1, BIRC3, CD3D, CD40, BCL2A1, BIN1, ABCC3, CASP2, CD24, CASP3, ATG7, CD33, C3, BCL2L2, CCL7, ATG9A, BID, CD163, CCL5, C1QA, CD19, AXL, CASP6, C4A, BDNF, APC, C1QB, C6, ATG3, CASP7, CCNG2, BIK, CD300LF, BRD3, BRCA1, BOLA2, BLK, AMBRA1, BCAS1, ANAPC15, CD3E, AGT, AMIGO2, ASB2, BAD, CD44, CALR, BARD1, BLM, CASP8, B3GNT5, BAX, BTK, BNIP3, CASP4, CCL4, BIRC5, ABCC8, ATP6V0E1, ARC, ADAMTS16, ASPH, CCR2, CALCOCO2, CASS4, ALDH1L1, BRAF, ABL1, CCL3, BNIP3L, ATG5, BCL2L11, CABLES1, BRD4, CASP1

Column: JHA2-5-1201-s011.pdf-1-CD6
Genes (120): ESAM, FAS, CLCF1, CHEK1, CTSE, DLG1, CNN2, CSF1, CD69, DNMT1, CYP27A1, FCAR, CTSF, CDKN1C, DNMT3B, CTSW, CLDN5, FADD, DAB2, EPCAM, CSF2RB, FCGR1A, FANCG, DAPK1, DOCK2, CSK, CD83, EPSTI1, EMP1, CST7, CP, CD84, EHMT2, CDKN1A, CX3CL1, FASLG, ERBB3, DLG4, CNP, CREM, CTSS, CYCS, FBLN5, F3, COA5, E2F1, EMCN, CHST8, EOMES, RIGI, CXCL9, CIDEB, CHEK2, CD70, CKS1B, CLSTN1, CRIP1, EZH1, FCGR2B, CREBBP, CREB1, CLIC4, CD72, COTL1, EP300, COX5B, CSF3R, FABP5, DUOXA1, CH25H, CNTNAP2, CYTIP, DNMT3A, DLX1, DDB2, CD8B, CPA3, ETS2, DOT1L, DST, ENTPD2, CLN3, CDK20, ENPP6, ERCC2, DNA2, FA2H, CHUK, CDC7, CHN2, CD8A, CX3CR1, EZH2, CYP7B1, CDC25A, EIF1, DICER1, CXCL10, CSF1R, DLX2, CEACAM3, EED, FANCC, CD68, CRYBA4, EEF2K, CD74, EXO1, CD86, CLEC7A, CFLAR, FCER1G, DOCK1, CIDEA, FANCD2, DUSP7, EPG5, EGFR, EGR1, COL6A3

Column: JHA2-5-1201-s011.pdf-2-FCGR3A
Genes (121): GBP2, ITGAX, ICAM2, GRIA2, ITGB5, GBA1, FGL2, IGSF6, IFITM2, IL2RG, FGF13, IGF1R, IL1B, IGF2R, ITGA7, ISLR2, HOMER1, ITGAM, IRAK1, FOXP3, IL36R, IRAK4, H2AX, HMGB1, GRAP, IL1A, GPR183, GDPD2, FKBP5, IFIH1, GJB1, GPR62, HDAC2, ITGA6, IL1R1, FCRLB, IL3, IL15RA, GNA15, FGD2, KAT2B, IGF1, IKBKG, IFNAR1, FLT1, HUS1, HELLS, IFNAR2, FPR1, IL21R, HPS4, HPRT1, GADD45G, IFITM3, IL1RN, GSTM1, JUN, HILPDA, IL1R2, GRM3, IRF3, IKBKE, GJA1, IRF8, IL10RB, HMOX1, IL3RA, FCRLA, GAL3ST1, GSN, GZMA, IRAK3, FOS, GADD45A, JARID2, GZMB, FDXR, HDAC6, HDAC4, FEN1, HIF1A, HRK, IQSEC1, IRF4, GRIA4, IRF2, GPR84, HLA-E, IRF1, H1-3, IRF6, IRF7, IRAK2, JAG1, GNLY, GRIN2B, HDC, IFI30, GRN, KAT2A, HPGDS, JAM2, INPP5D, GPR34, IL6R, HDAC1, HAT1, IKBKB, HSPB1, HCAR2, GRIA1, HIRA, GCLC, IL1RAP, IGSF10, ITGAV, GRIN2A, FSCN1, FYN, GRM2, HSD11B1

Column: JHA2-5-1201-s011.pdf-3-KCND1
Genes (120): LGMN, MSH2, MCM2, MPG, MRE11, MAP2K4, KMT2A, MYCT1, KLRB1, MAP3K14, MAPK14, MVP, LCN2, KDM3A, MOBP, MERTK, MCM6, NINJ2, NFE2L2, KCNJ10, KDM2B, MARCO, NFKBIA, LINGO1, LTB, MYRF, NLGN1, MFGE8, MAPK10, KDM5A, MEF2C, LRRC25, KDM5B, KLRK1, LAMP1, LACC1, KDM5D, MAP2K1, LMNA, KDM5C, NLGN2, MCM5, MMP14, KDM4A, LOX, MSN, NCF1, KDM3B, NCOR2, MYC, NGF, KDM2A, KDM1B, LDHA, MR1, NFKB1, NGFR, MAN2B1, KDM1A, NLRP3, CGAS, KDM4B, NBN, MAFB, LAIR1, LYN, MAPK12, LSR, LTA, MYD88, LTBR, KLRD1, NCAPH, KIT, KDM4D, KIR3DL1, MGMT, LFNG, LDLRAD3, MAL, MPEG1, MAVS, NCR1, KDM4C, LY9, MOG, MS4A1, MYORG, NFKB2, NOD1, MAFF, NCOR1, MBD2, LTC4S, KCNK13, MDM2, MAG, KDM6A, MSR1, MAP3K1, MAP1LC3A, MDC1, LRG1, LAG3, NKG7, LIG1, NEFL, NFKBIE, MBD3, LAMP2, LILRB4, MS4A4A, KIF2C, LST1, LMNB1, MAPT, MMP12, LRRC3, MS4A2, KMT2C

Column: JHA2-5-1201-s011.pdf-4-NOSTRIN
Genes (121): RGL1, PMS2, NPTX1, PRDX1, NRGN, PLP1, RHOA, RPA1, RPS21, RAD50, NPL, OSGIN1, RALA, NRM, PRKACA, P2RX7, PRKAR2B, RPL28, NWD1, RPS3, OAS1, RAD51C, OPALIN, NPNT, OSMR, RPS9, OLFML3, PRF1, PTX3, PEX14, OGG1, RNF8, PECAM1, RAC2, NQO1, PARP1, PTTG1, PTPRC, RAB7A, RAD51, PTGER3, S100B, PLXNB3, RAG1, PAK1, PLA2G4A, PIK3R1, PYCARD, PIK3CB, RAPGEF3, RELA, PLCG2, PDPN, PPP3R2, PLD1, PIK3CA, RELN, PTGER4, PTEN, PSEN2, RPL9, PRKCQ, RB1CC1, POLE, PLA2G5, RAD51B, RIPK1, PPFIA4, PLD2, PPP3CB, RAB6B, PILRB, PCNA, RPL29, PTPN6, PIK3CD, RAC1, RIPK2, PROS1, S100A10, RSAD2, NRP2, RRM2, S100A12, NTHL1, PIK3CG, PRKAR1A, RELB, PMP22, PRKACB, RPS10, RALB, RAD1, PTMS, PINK1, OPTN, PARP2, PADI2, PLLP, RTN4RL1, PPP3CA, P2RY12, PRKAR2A, PIK3R2, RPS2, PLEKHB1, PTGS2, RAD9A, PPP3R1, PRKCE, RPL36AL, PNOC, RBFOX3, PLXDC2, PACSIN1, PRKDC, PIK3R5, PSMB8, PILRA, RAD17, PLEKHM1

Column: JHA2-5-1201-s011.pdf-5-S1PR3
Genes (117): TBR1, TNFRSF12A, TP53, TMEM37, TNFRSF1B, TCIRG1, SLC44A1, TNFRSF13C, SERPINF1, SRXN1, SIN3A, SPINT1, TGM2, SOD2, TIMELESS, SNCA, TNFRSF10B, SIGLEC1, TBC1D4, TET1, TNFSF12, TM4SF1, S1PR5, STEAP4, TMEM278, SLC17A6, SMC1A, TGFBR1, ST8SIA6, SLC6A1, SETD1A, SLC17A7, SIRT1, SOX9, SELL, SUMO1, SETD7, TP73, TLR2, SOX4, SLCO2B1, SYN2, SLC2A5, SETD1B, STING1, SLAMF8, SESN1, S1PR4, TMEM64, TNFRSF4, PACC1, SESN2, TLR7, SLC10A6, SFTPD, SLAMF9, SETD2, SOCS3, SERPINE1, SPP1, TP53BP2, TOP2A, TGFB1, SPHK1, TLR4, SALL1, TOPBP1, TMC7, TARBP2, TNFSF10, TNFSF13B, SERPINA3, SERPING1, SETDB1, TMEM119, TNFRSF1A, ST3GAL6, TPD52, TLE3, TNFRSF17, TFG, TNFRSF25, TNFSF4, TGM1, TMEM144, SUZ12, SLFN11, TBX21, TMEM204, SUV39H1, SUV39H2, SH2D1A, TNFRSF11B, SMARCA4, SOX10, TNFSF8, SLC1A3, STAT1, TMCC3, SRGN, SLC2A1, TCL1A, TIMP1, SYP, TGFA, SQSTM1, TIE1, SYK, SMARCA5, STMN1, TNF, SMARCD1, TMEM100, SIGLEC8, STX18, SHANK3, SPIB

Column: JHA2-5-1201-s011.pdf-6-TPSB2
Genes (47): TRIM47, TBP, ASB7, UNG, WAS, CSNK2A2, TRPM4, GUSB, TRADD, ZNF367, VAV1, TYROBP, TREM1, UTY, VPS4A, CNOT10, TXNRD1, UGT8, WDR5, TRAT1, CCDC127, TTR, VIM, ZBP1, AARS1, VAMP7, XCL1, TRAF2, ULK1, TREM2, SUPT7L, VCF1, VEGFA, TRAF1, TUBB4A, TUBB3, TADA2B, XRCC6, LARS1, XPNPEP1, TRAF6, TSPAN18, MTO1, TRAF3, XIAP, VPS4B, TRPA1

Column: JHA2-5-1201-s004.pdf-0-Symbols
Genes (49): BCAS1, EMP1, TMEM278, GRM3, SYP, ERBB3, NLGN2, DST, PLP1, FSCN1, BOK, S100B, RHOA, CLSTN1, MYRF, PLLP, DLG4, SLC6A1, SOX10, CTSF, TUBB4A, PADI2, ABL1, CX3CL1, F3, TREM2, GSN, PLXNB3, PMP22, MAG, AGT, MAL, MAPT, GJB1, S100A10, SNCA, MOBP, PLEKHB1, GJA1, DOCK1, CNP, TMC7, GPR62, SLC1A3, DICER1, TMEM144, CDKN1C, MOG, CCR2

Column: JHA2-5-1201-s004.pdf-1-RAB6B
Genes (52): IRF2, LST1, RAPGEF3, CD74, S1PR5, DLG1, APOE, LAMP2, SYN2, TIE1, ITGA7, IFITM3, BCL2L2, BIN1, KDM4A, GRIA2, NGFR, P2RX7, GAL3ST1, SALL1, SOD2, ATG5, PLD1, TNFSF12, OPALIN, TRIM47, TGFA, CYP7B1, MYORG, SLC2A1, CYP27A1, NLGN1, KDM4D, GRIN2B, ITGAV, LAMP1, GNA15, AK1, PLXDC2, LFNG, IL1R1, PRKAR2B, KCNJ10, HSPB1, SHANK3, FOXP3, LACC1, TMCC3, SETD2, C4A, LINGO1, RAC2

Column: JHA2-5-1201-s004.pdf-2-JAM2
Genes (52): TRAF1, CSF1, XCL1, TPD52, ST3GAL6, TNFRSF25, CD84, GBP2, PRKACB, HPRT1, AXL, PACSIN1, E2F1, NFKB2, RAC1, UGT8, RELA, ENPP6, TNFRSF1A, MAPK10, ALDH1L1, CD3D, PIK3CB, TGFBR1, OSGIN1, PTGER4, CSF2RB, CASP4, MMP14, CD300LF, SRGN, BAG3, NRP2, PIK3R1, RIGI, AGO4, ISLR2, SERPINA3, PINK1, RALA, PDPN, MRE11, RSAD2, BNIP3L, ATG7, SETDB1, C3, DAB2, NRGN, MAFF, MGMT, NCOR1

Column: JHA2-5-1201-s004.pdf-3-SOX9
Genes (52): IL1R2, NPL, TIMELESS, TGFB1, CD24, MPG, CD14, RIPK1, WAS, IRAK3, MYD88, COA5, SESN2, GPR84, TNFSF13B, NOD1, PLCG2, HPGDS, CD68, TMEM119, SLCO2B1, S1PR3, OLFML3, MERTK, MS4A1, RRM2, OGG1, SIGLEC8, PILRA, CASP8, HDAC4, OSMR, LMNA, GSTM1, TLR2, CKS1B, IQSEC1, ZBP1, DUSP7, CH25H, SPHK1, ITGA6, GDPD2, GRM2, CSF1R, BLNK, ATG14, GRIN2A, HDAC2, APC, TNFRSF12A, PRDX1

Column: JHA2-5-1201-s004.pdf-4-KLRB1
Genes (52): PTPRC, GZMB, CALCOCO2, IFI30, KCND1, GRN, JAG1, SRXN1, BRD4, OAS1, IRF4, ANXA1, NRM, FGD2, FCGR1A, BLK, ITGAM, TP73, MAP1LC3A, KAT2B, LYN, KDM5D, CD19, JARID2, PRKDC, MVP, DAPK1, KMT2A, ATP6V1A, BCL2L11, TRAF6, BIRC2, SERPING1, TMEM100, IRF3, CCL3, MCM5, POLE, BAG4, ABCC8, NCAPH, CSF3R, PPP3CB, LDLRAD3, BTK, CLIC4, DNMT1, TCL1A, KDM4B, SMARCD1, KIT, NFE2L2

Column: JHA2-5-1201-s004.pdf-5-KDM5C
Genes (52): TYROBP, SERPINF1, CGAS, CHEK2, SLAMF8, CD3G, NFKB1, TGM2, VIM, SETD7, RGL1, ANAPC15, IGSF6, CX3CR1, CLDN5, KLRD1, SOX4, EED, TNFRSF11B, LSR, FLT1, FPR1, NPNT, PRKCQ, JUN, FABP5, KDM3B, PPP3R1, IGSF10, KMT2C, EHMT2, ESAM, IL1RAP, CD86, HIRA, CD83, PARP1, MR1, BIRC5, SPP1, PMS2, CCL5, LTBR, BOLA2, HILPDA, CD6, NCF1, PPP3CA, MSR1, SESN1, ZNF367, VPS4A

Column: JHA2-5-1201-s004.pdf-6-FCER1G
Genes (52): SLFN11, HAT1, TM4SF1, ITGB5, MSH2, C1QC, LMNB1, CDC25A, SLC2A5, PTEN, FGL2, CD3E, RELN, IGF1R, PNOC, PTX3, KDM6A, TARBP2, TRAT1, CASS4, EGFR, NLRP3, CD8B, BAD, IFNAR2, PIK3R2, CD47, PTTG1, NOSTRIN, B3GNT5, MSN, CHN2, TMEM64, LRG1, ERCC2, KCNK13, BRD3, DNA2, STAT1, KDM3A, RAB7A, CD33, CXCL10, C1QB, AMBRA1, CASP1, ARID1A, C3AR1, FDXR, KAT2A, ATR, RAD17

Column: JHA2-5-1201-s004.pdf-7-LGMN
Genes (52): H2AX, VPS4B, CHUK, BRCA1, FKBP5, KDM2B, LILRB4, STING1, MAN2B1, IGF2R, SIGLEC1, CFLAR, SMARCA4, ATP6V0E1, DDB2, MAVS, CRIP1, PLEKHM1, CLEC7A, MFGE8, PIK3R5, TOP2A, PCNA, CD72, BCL10, RELB, MBD2, IFNAR1, CSK, SUMO1, CD40, LAIR1, LRRC3, EZH2, H1-3, FCGR3A, RIPK2, COL6A3, MAFB, MDM2, IFIH1, ICAM2, FCRLA, CTSS, MYC, CIDEB, MMP12, GPR34, EGR1, HPS4, SIN3A, TMEM204

Column: JHA2-5-1201-s004.pdf-8-HMOX1
Genes (52): NINJ2, RPL9, PIK3CD, PAK1, NCOR2, TIMP1, EXO1, FAS, WDR5, TRPM4, TNFRSF1B, CALR, PLD2, STX18, CDC7, CLCF1, MAP2K4, BRD2, GNLY, PEX14, PROS1, VAV1, RPL36AL, CREM, ASB2, CABLES1, EEF2K, TET1, CYTIP, RPL29, BCL2, FYN, BECN1, EZH1, EIF1, C1QA, FANCD2, IL15RA, KLRK1, MAPK14, BID, RPA1, CCR5, FCAR, IL2RG, RAD1, BLM, TBC1D4, CEACAM3, S1PR4, PSEN2, HDAC6

Column: JHA2-5-1201-s004.pdf-9-FA2H
Genes (52): SIRT1, EPG5, MCM2, GADD45A, ABCC3, NCR1, CD8A, BBC3, NFKBIE, ULK1, LDHA, BAK1, INPP5D, MS4A4A, RB1CC1, MCM6, MARCO, LAG3, RPL28, DNMT3A, FCGR2B, CD70, FEN1, GPR183, ATF3, CCL2, BMI1, SMARCA5, ASPH, IRF7, KDM4C, IFITM2, DOT1L, MPEG1, TRAF3, AKT2, MAP3K14, CREBBP, BARD1, IRAK4, SETD1B, NBN, C5AR1, RAD51, MAP3K1, CASP2, PRKAR1A, GCLC, TREM1, GRAP, SETD1A, TRAF2

Column: JHA2-5-1201-s004.pdf-10-TLE3
Genes (52): SMC1A, LIG1, RAD51B, CCNI, IL1B, FOS, CCNG2, PIK3CA, RAD51C, CD163, TNFSF10, TCIRG1, MAPK12, BIK, SQSTM1, FASLG, IRF8, CTSW, CP, RNF8, HOMER1, CASP3, CASP9, TMEM37, EPSTI1, CST7, PTMS, CDKN1A, VEGFA, IRAK1, HLA-E, FANCC, NQO1, TP53, CXCL9, CYCS, TP53BP2, LRRC25, KDM2A, KDM5B, HRK, TNFSF4, SUZ12, P2RY12, TLR7, IKBKB, LY9, TFG, HIF1A, IL1RN, DNMT3B, CASP7

Column: JHA2-5-1201-s004.pdf-11-MBD3
Genes (52): HELLS, VAMP7, PTGS2, CASP6, ATM, TNFRSF10B, PECAM1, IL6R, TNF, MAP2K1, NTHL1, CHEK1, SPINT1, TNFRSF13C, BCL2A1, ITGAX, PRKACA, SERPINE1, PILRB, BRAF, DOCK2, BIRC3, KDM1B, PACC1, TLR4, S100A12, TNFSF8, HDAC1, LTA, CLN3, IL3RA, KDM1A, PRF1, CD44, ETS2, PRKCE, GZMA, NKG7, MEF2C, KIF2C, EP300, APEX1, TBX21, PLA2G5, IGF1, BCL2L1, SPIB, IKBKE, RPS21, IRAK2, TNFRSF17, FADD

Column: JHA2-5-1201-s004.pdf-12-AMIGO2
Genes (52): RAD9A, SELL, FBLN5, LTC4S, RPS3, HSD11B1, EPCAM, TOPBP1, CNN2, KDM5A, SUV39H2, FANCG, TGM1, SH2D1A, TXNRD1, CCL4, IRF1, GBA1, STMN1, RPS2, RPS10, IL21R, NFKBIA, EMCN, ASH2L, PLA2G4A, RPS9, SUV39H1, COX5B, CREB1, RALB, ATG3, AKT1, TRADD, ATG9A, XIAP, PARP2, ARHGAP24, PYCARD, HMGB1, PTPN6, PSMB8, PIK3CG, BAX, RAD50, XRCC6, HUS1, PRKAR2A, SLC44A1, IKBKG, COTL1, CD36

Column: JHA2-5-1201-s004.pdf-13-CAMK4
Genes (13): KIR3DL1, UNG, SOCS3, OPTN, CD209, LOX, STEAP4, IL10RB, LTB, BNIP3, MDC1, CD69, SYK

Column: JHA2-5-1201-s001.pdf-0-Gene_ID
Genes (5): CARD11, MYD88, CD79B, B2M, BTG2

Column: JHA2-5-1201-s001.pdf-1-MYD88
Genes (5): TBL1XR1, MYD88, PRKCD, PIM1, PRDM1

Column: JHA2-5-1201-s005.pdf-0-Gene
Genes (12): PRDM1, CDC50A, TBL1XR1, MYD88, PRKCD, B2M, TNFAIP3, CD79B, TOX, CARD11, BTG2, PIM1
